Paper: PMC7484786
Gene lists read by software from the paper's tables and supplementary files (Rummagene). Names were converted to human gene symbols, whatever the organism studied; row order is not kept.

Column: 41598_2020_71447_MOESM5_ESM.xlsx-genes_mouse_LV_hum_macr-ADPRH
Caption: modification, histone H3K9/H3K4 methylation, protein modification and cellular responses to fatty acids (Supplementary Table **S9**)  Supplementary Table S9
Genes (30): AKT1S1, CASZ1, SPATS2L, POM121, FXYD6, PIH1D1, IQSEC1, DDIT4, PLEKHM2, CXCL10, SLFN5, LPL, PECAM1, PID1, TMEM109, KDM1A, ST6GALNAC4, PANK3, UBE2L6, UBC, IFI44, TNRC6A, MAPK3, DHRS3, TENT5A, SLC48A1, COMT, DNMT1, AKAP8, NMI
